Paper: PMC12555792
Source: Rummagene, which extracts columns of genes from supplementary tables. Genes are given as human symbols even where the study used another organism, and not in the table's order.

Column: mmc7.csv--gene
Genes (449): ACIN1 ACTR2 ADAM17 ADAM9 ADAR ADGRE5 AGER AIMP1 AKAP8 AKT1 ALAS1 ALOX5 ANKHD1 ANXA1 AP3D1 APOBEC3A APOBEC3G APP ARHGEF2 ARID4A ARID5A ATF2 ATP5IF1 B4GALT1 BAG6 BAK1 BAP1 BCL11B BCL2 BCL6 BCR BECN1 BRAF BRD1 BSG BTN2A1 BTN3A2 CALCOCO2 CALM1 CAMLG CARD11 CASP1 CASP3 CASP4 CASP8 CBFB CBLB CCND3 CD164 CD19 CD1D CD244 CD28 CD300A CD300E CD3D CD3E CD4 CD40 CD44 CD46 CD47 CD55 CD58 CD6 CD68 CD74 CD79B CD86 CD99 CD99L2 CDC42 CEACAM21 CERT1 CFP CHD7 CLEC10A CLEC4E CLEC7A CMTM7 CNIH1 CNOT6 CNPY3 CREBBP CSDE1 CSF1R CSF2RB CSF3R CSK CTC1 CTNNB1 CTSD CTSH CTSS CYLD DBNL DCAF1 DCAF15 DCLRE1C DDX21 DDX3X DHX15 DLG1 DNAJA3 DNM2 DOCK11 DOCK2 DOCK8 EIF2B5 ELF4 EPG5 ERAP2 ETS1 EZH2 FAM3A FAU FBXO38 FBXO7 FCAR FCER1G FCGR3A FCGRT FCHO1 FECH FGR FOXP1 FTH1 FYB1 FYN G3BP1 G3BP2 G6PD GAPDH GATA3 GBF1 GBP2 GBP5 GNLY GPI GRB2 GZMB HBS1L HCK HCLS1 HDAC5 HDAC6 HIF1A HMGN2 HMOX1 HSP90AA1 HSPA9 HSPD1 IDE IFI16 IFI44 IFI6 IFITM1 IFITM2 IFNAR2 IFNGR1 IFNGR2 IGBP1 IKBKB IKZF1 IKZF3 IL10RB IL16 IL17RA IL18RAP IL1B IL1RAP IL2RB IL2RG IL4R IL6R IL7R IMPDH2 INPP5D IRAK1 IRF1 IRF3 IRF4 IRF7 IRF9 ISG20 ITCH ITGA4 ITGAL ITGAM ITGB1 ITGB2 ITK ITM2A ITPKB JAK1 JAK2 JAML KARS1 KAT5 KHDRBS1 KIF13B KIF5B KLF2 KLF6 KLRD1 KMT2A KMT2E L3MBTL3 LCK LCP1 LEF1 LFNG LGALS9 LILRA2 LILRB2 LMBR1L LSM14A LST1 LTBR LY75 LY86 LYZ MAEA MAP2K1 MAP2K2 MAP3K8 MAPK3 MAPKAPK2 MARCHF2 MARCHF8 MATR3 MBP MCOLN1 METTL3 MLH1 MNDA MORC3 MR1 MSN MTOR MX1 MX2 MYD88 MYO1G MYSM1 N4BP1 NAGK NCF2 NCK2 NCKAP1L NCSTN NDFIP1 NDRG1 NFKB2 NFKBIA NFKBID NLRC4 NLRC5 NLRP1 NLRP3 NMI NONO NOTCH1 NOTCH2 NUB1 NUP85 OAS1 OAS2 OAS3 OPTN OTUB1 OTUD4 OTULIN PACS1 PAFAH1B1 PAK2 PARP14 PCBP2 PCID2 PDE4B PDPK1 PECAM1 PELI1 PHB2 PIK3AP1 PIK3CA PIK3CD PIK3R5 PIKFYVE PKN1 PLCG1 PLCG2 PLD3 PMAIP1 POLB POU2F2 PPIA PPP2CA PPP2R3C PPP6C PRDM1 PRDX1 PREX1 PRF1 PRKCB PRKCD PRKCQ PRKDC PRKRA PSEN1 PSMA1 PSMB10 PSMB8 PSMB9 PSPC1 PSTPIP1 PTGER4 PTK2B PTPN2 PTPN6 PTPRC PTPRJ RAB27A RAB29 RAB4A RAB5B RAB6A RAF1 RAP1GAP2 RASGRP1 RASSF5 RBPJ RC3H1 RC3H2 REL RELA RHOA RHOH RIOK3 RNASET2 RNF125 RNF185 RNF213 RNF31 RNF34 RO60 ROCK1 RPL13A RPL30 RPS24 RPS6KA3 RPS6KB1 RUNX2 SAMHD1 SASH3 SBDS SCAP SEC14L1 SELENOK SELL SEMA4D SERINC3 SERPINB9 SETD2 SH2B2 SH2D1A SHLD2 SIGLEC10 SIN3A SIPA1 SIRPA SKAP1 SKP2 SLAMF6 SLAMF7 SLC11A1 SLC12A2 SLC15A3 SLC15A4 SNAP23 SOD1 SOS1 SOS2 SP100 SP3 SPG21 SPI1 SQSTM1 SRP54 SRPK1 SRPK2 ST3GAL1 STAT1 STAT2 STAT4 STAT5B STAT6 STING1 STXBP2 SYNCRIP SYVN1 TANK TAP1 TAX1BP1 TBC1D10C TBK1 TCF3 TCF7 TCIRG1 TFEB TGFB1 TGFBR2 THBS1 THEMIS2 TLR2 TMEM33 TNIP1 TNIP2 TOLLIP TOP2B TRAF3 TRAF3IP3 TRAT1 TRIM21 TRIM26 TRIM38 TRIM4 TRIM8 TSC1 TSPAN32 TYK2 UBA7 UBE2N VIM VPS26B WAS WDR1 WNK1 XBP1 XRCC5 XRCC6 YTHDF1 YWHAE YY1 ZAP70 ZBP1 ZC3H12A ZC3HAV1 ZDHHC5
